Gene lists read by software from the paper's tables and supplementary files (Rummagene). Names were converted to human gene symbols, whatever the organism studied; row order is not kept.

Genes (37): FANCE, ERCC4, PMS2, RAD50, ATR, FANCF, RAD51D, MSH2, TP53, FANCA, XRCC2, HELQ, FAN1, XRCC3, CHEK2, MRE11, BRCA1, RAD51C, BLM, FANCB, FANCM, MLH1, BRCA2, FANCD2, MUTYH, FANCI, FANCL, EPCAM, NBN, PTEN, FANCG, PALB2, ATM, BARD1, MSH6, RAD51B, FANCC
Column: mmc1.xlsx-Sup_Table_1-Gene
Caption: Multimedia component 1

Paper: PMC10761895
